Source: Rummagene, which extracts columns of genes from supplementary tables. Genes are given as human symbols even where the study used another organism, and not in the table's order.

Genes (6): ALG1 CAT HMOX1 MT2A NQO1 SOD1
Column: 12989_2019_Article_328.nxml--Unnamed_0
Caption: NQO1, glutathione reductase or hemooxygenase-1 either in Nrf2−/− mice or wild type mice (Table **5**)  Relative mRNA level for oxidative stress-related proteins to β-actinGenotypeSOD1CATGcLcGcLmNQO1GRHO-1MT-1MT-2

Paper: PMC6915997
